Paper: PMC7171165
Source: Rummagene, which extracts columns of genes from supplementary tables. Genes are given as human symbols even where the study used another organism, and not in the table's order.

Column: 42003_2020_904_MOESM2_ESM.xlsx-Fig_4d-Fig_4_gene_expression_in_NOTCH3_and_NOTCH3-_cell_fractions
Caption: expression was also low, and it was not up- or downregulated with DAPT treatment (**Supplementary DATA**)  Supplementary Data
Genes (6): HES1, HEY1, NOTCH2, NOTCH3, PTGER2, PTGER4

Column: 42003_2020_904_MOESM2_ESM.xlsx-sFig2-sFig2_Hu5_KD3_cells_DAPT_treatment
Caption: expression was also low, and it was not up- or downregulated with DAPT treatment (**Supplementary DATA**)  Supplementary Data
Genes (9): APOE, CMKLR1, COL3A1, COL5A1, COL6A3, HES1, HEY1, ID1, SCG2

Column: 42003_2020_904_MOESM2_ESM.xlsx-sFig2-Unnamed_20
Caption: expression was also low, and it was not up- or downregulated with DAPT treatment (**Supplementary DATA**)  Supplementary Data
Genes (8): APOE, CMKLR1, COL3A1, COL5A1, COL6A3, HEY1, ID1, SCG2

Column: 42003_2020_904_MOESM2_ESM.xlsx-sFig3-DAPT_treatment_human_primary_byoblasts; 42003_2020_904_MOESM2_ESM.xlsx-sFig3-Unnamed_14
Caption: expression was also low, and it was not up- or downregulated with DAPT treatment (**Supplementary DATA**)  Supplementary Data
Genes (10): HES1, HEY1, MYOD1, MYOG, NOTCH1, NOTCH2, NOTCH3, PAX7, PTGER2, PTGER4

Column: 42003_2020_904_MOESM2_ESM.xlsx-sFig9d-Supplementary_Fig7d_gene_expression
Caption: expression was also low, and it was not up- or downregulated with DAPT treatment (**Supplementary DATA**)  Supplementary Data
Genes (5): NOTCH1, NOTCH2, NOTCH3, PTGER2, PTGER4

Column: 42003_2020_Article_904.nxml--Upregulated_top_10_genes
Caption: (67 genes) more than twofold by DAPT (Fig. 3b). In addition to protein-coding mRNA, **1**  (related to Fig. 3) List of genes up- (top 10 genes) or downregulated (top 10 genes) in Hu5/KD3 cells by DAPT treatmentGene nameNOTCH3HEY1HES1PTGER2COL6A3APOECMKLR1UNC5BSCG2CCDC102B
Genes (9): ADAMTSL3, ID1, IFI6, IGFN1, IQGAP2, MRLN, MROH7, PLCL1, RAB11FIP4

Column: 42003_2020_Article_904.nxml--Unnamed_2
Genes (10): APOE, CCDC102B, CMKLR1, COL6A3, HES1, HEY1, NOTCH3, PTGER2, SCG2, UNC5B
